Paper: PMC5567405
Gene lists read by software from the paper's tables and supplementary files (Rummagene). Names were converted to human gene symbols, whatever the organism studied; row order is not kept.

Column: mmc1.docx-0-Gene
Caption: Supplementary material
Genes (5): ABCG8, APOB, APOE, CELSR2, LDLR
